Paper: PMC3195758
Source: Rummagene, which extracts columns of genes from supplementary tables. Genes are given as human symbols even where the study used another organism, and not in the table's order.

Column: CDI2012-785825.nxml--Case_ID_1
Caption: for innate immune signalling pathways in cervical carcinogenesis. By conducting a systematic literature survey (**Table 2**)  Summary of literature of dysregulated innate immunity genes in cervical tissue. A systematic literature search for investigations into TLR and IFN expression in HPV-infected cervical tissue or cell lines was performed using the following search terms in the PubMed database: “Cervical” and “interferon gamma” (489 hits) or “interferon beta” (202 hits) or “interferon kappa” (3 hits) or “toll-like receptor” (59 hits). Acronyms IFN-γ, -β and -κ as well as TLR in combination with “cervical” were also tried. The listed citations are articles published up to 5 January 2011 which describe TLR and IFN gene regulation and dysregulation. Only articles published in English were considered, and only articles relevant for our study were included in the tableIFN-γIFN-βIFN-κTLR1TLR2TLR3TLR4TLR5TLR6TLR7TLR8TLR9
Genes (8): MAB21L3 UBA7 DIO3 C2 C3 ACKR2 C4A CENPX

Column: CDI2012-785825.nxml--Gene
Genes (9): TLR1 TLR5 TLR3 TLR4 TLR2 TLR9 TLR7 TLR8 TLR6
